Paper: PMC9805116
Gene lists read by software from the paper's tables and supplementary files (Rummagene). Names were converted to human gene symbols, whatever the organism studied; row order is not kept.

Column: 13000_2022_Article_1274.nxml--Gene_marker
Caption: TReg, macrophages, T cells, Th1 cells, B cells, aDCs, NK CD56bright cells, cytotoxic cells, Th**2**  Correlation analysis between HAMP and markers of immune cells in TIMER and GEPIAPCD19CD38CD8ACD8BICOSCXCR5STAT4STAT1IFN-γ (IFNG)TNF-α (TNF)CCR3STAT5AIRF4SPI1IL-21RIL-23RCCR10AHRFOXP3CD25(IL2RA)CCR8PD-1PDCD1CTLA4LAG3TIM-3(HAVCR2)PDCD1LG2SIGLEC15TIGITCD68CD11b(ITGAM)INOS(NOS2)IRF5COX2(PTGS2)ARG1MS4A4ACD80CD86CCR5CD14CD115(CSF1R)CD66b(CEACAM8)CD15(FUT4)XCL1CD7CD11c(ITGAX)
Genes (33): CD68 FOXP3 CCR10 CD86 CD14 CD19 CTLA4 LAG3 TIGIT MS4A4A STAT1 STAT4 XCL1 PDCD1LG2 CCR3 IRF5 CD80 CD38 CD8B AHR SPI1 SIGLEC15 ICOS PDCD1 CD7 CD8A ARG1 CXCR5 IRF4 STAT5A CCR5 OCA2 CCR8
